Paper: PMC9386326
Source: Rummagene, which extracts columns of genes from supplementary tables. Genes are given as human symbols even where the study used another organism, and not in the table's order.

Column: CTM2-12-e995-s001.docx-0-Table_S1_Primer_sequences_used_in_this_study
Caption: Kit (Takara, RR047A) and then subjected to real‐time PCR analysis with specific primers (Table **S1**)  Supplement Material  Click here for additional data file
Genes (28): HAS2, NQO1, CDH1, SMAD7, UGP2, DDX18, SMAD4, CDH2, UXS1, FST, SMAD2, SMAD3, UGDH, BMP8A, FN1, SNAI1, HYAL2, ME1, HAS1, HYAL1, VTN, SMAD9, UGT1A1, ACVR2B, CRB3, OCLN, HAS3, VIM

Column: CTM2-12-e995-s001.docx-3-AARS
Caption: Kit (Takara, RR047A) and then subjected to real‐time PCR analysis with specific primers (Table **S1**)  Supplement Material  Click here for additional data file
Genes (18): METAP2, RPS5, APOBEC3C, EIF3H, FKBP4, XPO5, PPIL4, TARDBP, DDX21, KHSRP, TNRC6A, SAFB2, RBM15, UPF1, WDR43, FXR1, AATF, IGF2BP1

Column: CTM2-12-e995-s001.docx-3-CSTF2T
Caption: Kit (Takara, RR047A) and then subjected to real‐time PCR analysis with specific primers (Table **S1**)  Supplement Material  Click here for additional data file
Genes (19): SERBP1, SRSF9, GRSF1, SLBP, CSTF2, NSUN2, GPKOW, BUD13, DDX52, HNRNPC, DDX24, UTP18, SDAD1, HNRNPU, EIF4G2, YWHAG, ABCF1, POLR2G, SSB

Column: CTM2-12-e995-s001.docx-3-EIF3G
Caption: Kit (Takara, RR047A) and then subjected to real‐time PCR analysis with specific primers (Table **S1**)  Supplement Material  Click here for additional data file
Genes (18): KHDRBS1, SUGP2, EWSR1, TIAL1, RPS3, LARP4, FXR2, RBFOX2, DHX30, FASTKD2, NKRF, UCHL5, AKAP8L, NIPBL, EIF3D, GRWD1, MATR3, PABPC4

Column: CTM2-12-e995-s001.docx-3-GNL3
Caption: Kit (Takara, RR047A) and then subjected to real‐time PCR analysis with specific primers (Table **S1**)  Supplement Material  Click here for additional data file
Genes (18): RBM22, SRSF7, DDX51, WDR3, YBX3, GEMIN5, HNRNPA1, NPM1, FUS, SLTM, SUPV3L1, ZRANB2, PUM1, LARP7, PABPN1, SFPQ, PRPF8, PHF6

Column: CTM2-12-e995-s001.docx-3-ILF3
Caption: Kit (Takara, RR047A) and then subjected to real‐time PCR analysis with specific primers (Table **S1**)  Supplement Material  Click here for additional data file
Genes (18): RPS11, CPSF6, WRN, BCLAF1, FAM120A, SBDS, TRA2A, QKI, ZC3H11A, TIA1, IGF2BP3, HNRNPUL1, AKAP1, NCBP2, RBM27, LSM11, U2AF2, SMNDC1

Column: CTM2-12-e995-s001.docx-3-NONO
Caption: Kit (Takara, RR047A) and then subjected to real‐time PCR analysis with specific primers (Table **S1**)  Supplement Material  Click here for additional data file
Genes (18): STAU2, RO60, ZC3H8, SF3B4, NOLC1, CDC40, XRN2, SRSF1, AQR, DDX42, EFTUD2, NIP7, DGCR8, PCBP2, HLTF, ZNF800, SUB1, DDX55

Column: CTM2-12-e995-s001.docx-3-PUS1
Caption: Kit (Takara, RR047A) and then subjected to real‐time PCR analysis with specific primers (Table **S1**)  Supplement Material  Click here for additional data file
Genes (18): G3BP1, DROSHA, HNRNPK, PRPF4, FUBP3, FMR1, U2AF1, FASTKD4, AUH, PUM2, RBM5, LIN28B, DDX59, DKC1, BCCIP, AGGF1, EXOSC5, UTP3

Column: CTM2-12-e995-s001.docx-3-SF3B1
Caption: Kit (Takara, RR047A) and then subjected to real‐time PCR analysis with specific primers (Table **S1**)  Supplement Material  Click here for additional data file
Genes (18): PCBP1, CPEB4, DDX6, XRCC6, HNRNPL, SAFB, NOL12, DDX3X, TAF15, ZNF622, SND1, GTF2F1, MTPAP, FTO, SF3A3, IGF2BP2, PPIG, HNRNPM
